Paper: PMC9470309
Source: Rummagene, which extracts columns of genes from supplementary tables. Genes are given as human symbols even where the study used another organism, and not in the table's order.

Column: OMCL2022-3611540.pdf-86-Unnamed_0
Genes (6): CDK2, CDK6, E2F1, GAPDH, IFI27, MYC
